Gene lists read by software from the paper's tables and supplementary files (Rummagene). Names were converted to human gene symbols, whatever the organism studied; row order is not kept.

Genes (201): ABLIM2, ABTB3, ACOT7, ACTL6B, ADCYAP1, ADM, AMPH, ANKRD29, APOC1, ARMC8, ARMCX5, ATP1A1, ATP1B1, ATP2B2, ATP2B3, ATP6V0D1, ATP6V1C1, ATP6V1G2, ATRNL1, B3GNT6, BAG3, BAIAP2L2, BEX5, C1QB, C1QC, CABP1, CACNA2D3, CADPS, CADPS2, CAMK1G, CARTPT, CBLN2, CBLN4, CCDC34, CDK14, CDKN1A, CEBPD, CEP41, CHGA, CHGB, CHRM1, CIRBP, CITED2, CKMT1A, CORT, COX7A1, CPLX1, CPLX2, CRH, CRYM, DCLK1, DEPP1, DLX1, DYNC1I1, ELAVL4, ELMOD1, EMP1, ENTPD3, ERICH3, ETS2, EXTL2, F12, FAM216A, FAM3C, FAM81A, FCGBP, FHL2, FOCAD, GABRA1, GABRG2, GAD1, GAD2, GFRA2, GLRB, GLS2, GPRASP2, GPX3, GSTT1, HAPLN4, HERC6, HPRT1, HSPB1, ICA1, INA, ITPR1, JADE1, KCNIP4, KCNS1, KDM5D, KIF17, KIT, KYAT3, LCMT1, LHX6, MAL2, MAP2K1, MAP4, MAP7D2, MAPK9, ME3, MRAP2, MRPS30, MYOZ3, NAP1L5, NAPB, NCALD, NEFH, NEFL, NEFM, NELL1, NEUROD6, NGEF, NLGN4Y, NME5, NMNAT2, NPY, NQO1, NSF, NSG1, OLA1, OPN3, OR2L13, PAK1, PARM1, PCP4, PCSK1, PCSK2, PFKP, PIAS2, PLCXD3, PNKD, POPDC3, PREPL, PRKCB, PRKCE, PSMG1, PTH2R, PTK2B, PTPRT, PVALB, PWWP3B, RAB37, RBFOX1, RBFOX2, RCAN2, RELL2, RGS4, RGS7, RHBDL3, RTN1, RTN4, S100A8, SCN1B, SCN2B, SCN4B, SERTAD4, SHD, SLC17A6, SLC25A12, SLC25A27, SLC29A1, SLC32A1, SLC39A10, SLC6A17, SMYD2, SNAP25, SNCB, SST, STAC2, STAMBPL1, STAT4, STEAP2, STXBP1, SVOP, SYT13, TAC1, TAC3, TAGLN3, TARBP1, TCEAL6, TESC, TEX29, THEMIS, TIMP1, TMEM25, TNNT2, TOMM20, TOX, TOX2, TRIM37, TUBGCP5, UBASH3B, UCHL1, UCHL5, VAMP1, VGF, VIP, YBX3, ZFP36, ZNF25, ZNF365
Column: 13578_2024_1268_MOESM6_ESM.xlsx-overlap_genes-DOWN

Genes (62): ABCA1, AKR1C3, ALDH4A1, ANXA2, APOC1, APOE, BAG3, BST2, CACHD1, CD44, CD99, CDKN1A, CFLAR, CLIC1, CNN3, CPNE3, ELK1, EMP1, EMP3, EPHX1, EYA2, GADD45G, GNA12, GNA13, H1-2, HSPB1, IGFBP5, LGALS3, MCL1, MGST1, MSI2, MSN, NBPF10, NQO1, NTSR2, P4HA1, PALLD, PIR, PLAAT4, PLOD1, PLOD2, PLSCR4, PLTP, PTBP1, PTTG1IP, RDH10, RHPN2, RPN2, S100A10, S100A16, SFMBT2, SLC15A3, SOD2, SOX2, SP110, TAP1, TENT5A, TIMP1, TNFRSF1A, VIM, YAP1, ZFP36L1
Column: 13578_2024_1268_MOESM6_ESM.xlsx-overlap_genes-3_Data_overlap_up_gene

Genes (50): ABLIM2, ARMCX5, ATP1A1, ATP1B1, ATP2B2, ATP6V1C1, ATRNL1, CABP1, CADPS, CHGA, COX7A1, CPLX1, CPLX2, CRH, EXTL2, FAM81A, GABRA1, GAD2, GLS2, HAPLN4, ICA1, INA, MAPK9, NCALD, NEUROD6, NGEF, NME5, OPN3, PCP4, PCSK1, PCSK2, PRKCE, PVALB, RGS4, RGS7, RTN4, SCN1B, SERTAD4, SHD, SLC25A12, SLC29A1, SNAP25, SYT13, TARBP1, TESC, TRIM37, UCHL5, VAMP1, ZNF25, ZNF365
Column: 13578_2024_1268_MOESM6_ESM.xlsx-overlap_genes-3_Data_overlap_down_gene

Genes (31): ABLIM2, APOE, ATP1A1, ATP1B1, ATP2B2, ATP6V1C1, ATRNL1, BST2, CABP1, CACHD1, CD44, COX7A1, GABRA1, GAD2, GADD45G, HSPB1, INA, NCALD, NME5, NQO1, P4HA1, PCSK1, PCSK2, PRKCE, RGS4, RGS7, SLC25A12, SNAP25, SOX2, TAP1, TARBP1
Column: 13578_2024_1268_MOESM6_ESM.xlsx-overlap_genes-heatmap_data

Genes (1145): ABAT, ABCA10, ABCA13, ABCA7, ABCE1, ABL2, ACE, ACHE, ACTB, ACTL6B, ACTN4, ACY1, ADA, ADCY3, ADCY5, ADGRL1, ADK, ADNP, ADORA2A, ADORA3, ADRB2, ADSL, ADSS2, AFF2, AGAP1, AGAP2, AGAP5, AGBL4, AGMO, AGO1, AGO2, AGO3, AGO4, AGTR2, AHDC1, AHI1, AHNAK, AKAP9, ALDH1A3, ALDH1L1, ALDH5A1, ALG6, AMPD1, AMT, ANK2, ANK3, ANKRD11, ANKRD17, ANKS1B, ANP32A, ANXA1, AP1S2, AP2M1, AP2S1, APBA2, APBB1, APH1A, AR, ARF3, ARHGAP11B, ARHGAP32, ARHGAP5, ARHGEF10, ARHGEF2, ARHGEF9, ARID1B, ARID2, ARNT2, ARX, ASAP2, ASB14, ASH1L, ASMT, ASPM, ASTN2, ASXL3, ATP10A, ATP1A1, ATP1A3, ATP2B1, ATP2B2, ATP6V0A2, ATRX, AUTS2, AVPR1A, AVPR1B, AZGP1, BACE1, BAIAP2L1, BAZ2B, BBS4, BCAS1, BCKDK, BCL11A, BCORL1, BICDL1, BICRA, BIRC6, BRAF, BRCA2, BRD4, BRINP3, BRSK2, BRWD3, BST1, BTAF1, BTRC, C12orf57, C15orf62, C4B, CA6, CACNA1A, CACNA1B, CACNA1C, CACNA1D, CACNA1E, CACNA1F, CACNA1G, CACNA1H, CACNA1I, CACNA2D1, CACNA2D3, CACNB1, CACNB2, CACNG2, CADM1, CADM2, CADPS, CADPS2, CAMK2A, CAMK2B, CAMK4, CAMTA2, CAPN12, CAPRIN1, CARD11, CASK, CASKIN1, CASZ1, CAT, CBX1, CC2D1A, CCDC88C, CCDC91, CCIN, CCNG1, CCNK, CCSER1, CCT4, CD276, CD38, CD99L2, CDC42BPB, CDH10, CDH11, CDH13, CDH2, CDH22, CDH8, CDH9, CDK13, CDK16, CDK19, CDK5RAP2, CDK8, CDKL5, CDON, CECR2, CELF2, CELF4, CELF6, CEP135, CEP290, CEP41, CERT1, CGNL1, CHAMP1, CHD1, CHD2, CHD3, CHD7, CHD8, CHD9, CHKB, CHM, CHMP1A, CHRM3, CHRNA7, CHRNB3, CHST2, CIB2, CIC, CLASP1, CLCN4, CLIP2, CLN8, CLTCL1, CMIP, CMPK2, CNGB3, CNKSR2, CNOT1, CNOT3, CNR1, CNTN3, CNTN4, CNTN5, CNTN6, CNTNAP2, CNTNAP3, CNTNAP4, CNTNAP5, COL28A1, CORO1A, CPEB4, CPSF7, CPT2, CPZ, CREBBP, CSDE1, CSMD1, CSMD3, CSNK1E, CSNK1G1, CSNK2A1, CSNK2B, CTCF, CTNNA2, CTNNA3, CTNNB1, CTNND2, CTR9, CTTNBP2, CUL3, CUL7, CUX1, CUX2, CX3CR1, CYFIP1, CYLC2, CYP11B1, CYP27A1, DAGLA, DAPP1, DCC, DDC, DDHD2, DDX23, DDX3X, DDX53, DEAF1, DENR, DEPDC5, DGKI, DHCR7, DHX30, DHX9, DIP2A, DIP2C, DIPK2A, DISC1, DIXDC1, DLG1, DLG2, DLG4, DLGAP1, DLGAP2, DLGAP3, DLL1, DLX2, DLX3, DLX6, DMD, DMPK, DMWD, DMXL2, DNAH10, DNAH17, DNAH3, DNER, DNMT3A, DOCK1, DOCK4, DOCK8, DOLK, DPP10, DPP3, DPP4, DPP6, DPYD, DPYSL2, DPYSL3, DRD1, DRD2, DRD3, DSCAM, DST, DUSP15, DVL3, DYDC1, DYDC2, DYNC1H1, DYRK1A, EBF3, ECPAS, EEF1A2, EFR3A, EGR3, EHMT1, EIF3G, EIF4E, EIF4G1, ELAVL2, ELAVL3, ELOVL2, ELP2, ELP4, EMSY, EN2, ENPP1, EP300, EP400, EPC2, EPHA1, EPHB1, EPHB2, EPPK1, ERBIN, ERG, ERMN, ESR2, ESRRB, ETFB, EXOC3, EXOC5, EXOC6, EXOC6B, EXT1, FABP4, FABP5, FAM47A, FAN1, FAT1, FBN1, FBRSL1, FBXL13, FBXO11, FBXO33, FBXO40, FCRL6, FEZF2, FGA, FGF13, FGF14, FGFR1, FHIT, FLNA, FMR1, FOXG1, FOXP1, FOXP2, FRG1, FRK, FRMPD4, FXN, G3BP2, GABBR2, GABRA3, GABRA4, GABRB2, GABRB3, GABRG2, GABRG3, GALNT10, GALNT13, GALNT14, GALNT2, GALNT8, GAS2, GATM, GBE1, GDA, GFAP, GGNBP2, GIGYF1, GIGYF2, GLIS1, GLO1, GLRA2, GNAI1, GNAS, GNB1L, GNB2, GPC4, GPC5, GPC6, GPD2, GPHN, GPR37, GPR85, GPX1, GRB10, GRIA1, GRIA2, GRIA3, GRID1, GRID2, GRID2IP, GRIK2, GRIK3, GRIK4, GRIK5, GRIN1, GRIN2A, GRIN2B, GRIP1, GRK4, GRM5, GRM7, GSTM1, GTF2I, GUCY1A2, H1-4, H2BC11, H4C11, H4C3, H4C5, HACE1, HCFC1, HCN1, HDAC4, HDAC8, HDLBP, HECTD4, HECW2, HEPACAM, HERC1, HERC2, HIVEP2, HIVEP3, HLA-A, HLA-B, HLA-DPB1, HLA-DRB1, HLA-G, HMGN1, HNRNPD, HNRNPF, HNRNPH2, HNRNPK, HNRNPR, HNRNPU, HNRNPUL2, HOMER1, HOXA1, HRAS, HS3ST5, HSD11B1, HTR1B, HTR3A, HTR3C, HUWE1, HYDIN, ICA1, IGF1, IKZF1, IL1R2, IL1RAPL1, IL1RAPL2, ILF2, IMMP2L, INPP1, INTS1, INTS6, IQGAP3, IQSEC2, IRF2BPL, ITGA8, ITGB3, ITPR1, ITSN1, JARID2, JMJD1C, KANK1, KANSL1, KAT2B, KAT6A, KAT6B, KATNAL1, KATNAL2, KCNA2, KCNB1, KCNC1, KCNC2, KCND2, KCND3, KCNH5, KCNJ10, KCNJ15, KCNK7, KCNMA1, KCNQ2, KCNQ3, KCNS3, KCTD13, KDM1B, KDM2A, KDM2B, KDM3A, KDM3B, KDM4B, KDM4C, KDM5A, KDM5B, KDM5C, KDM6A, KDM6B, KHDRBS2, KIAA0232, KIAA1586, KIF13B, KIF14, KIF1A, KIF5C, KIRREL3, KIZ, KLF16, KLF7, KLHL20, KMT2A, KMT2C, KMT2E, KMT5B, KNG1, KPTN, KRR1, KRT26, LAMA1, LAMB1, LAS1L, LDB1, LDLR, LEMD3, LEO1, LEP, LHX2, LILRB2, LIN7B, LMTK3, LMX1B, LNPK, LRBA, LRFN2, LRFN5, LRP1, LRP2, LRRC1, LRRC4, LRRC4C, LZTR1, LZTS2, MACF1, MACROD2, MAGEL2, MAOA, MAOB, MAP1A, MAP1B, MAP4K1, MAP4K4, MAPK3, MAPK8IP1, MAPT, MARK1, MARK2, MAST3, MBD1, MBD3, MBD4, MBD5, MBD6, MBOAT7, MCM4, MCM6, MCPH1, MDGA2, MECP2, MED12L, MED13, MED13L, MED23, MEF2C, MEGF10, MEGF11, MEIS2, MEMO1, MET, METTL26, MFRP, MIB1, MINK1, MKX, MLANA, MNT, MRTFB, MSANTD2, MSL2, MSL3, MSR1, MSRA, MSX2, MTF1, MTHFR, MTOR, MTSS2, MUC12, MUC4, MYCBP2, MYH10, MYH4, MYH9, MYLK, MYO16, MYO1E, MYO5A, MYO5C, MYO9B, MYOCD, MYT1L, NAA10, NAA15, NAALADL2, NACC1, NAV2, NAV3, NBEA, NCAPH2, NCKAP1, NCKAP5, NCOA1, NCOR1, NDUFA5, NEGR1, NEO1, NEXMIF, NF1, NFE2L3, NFIA, NFIB, NFIX, NINL, NIPA1, NIPA2, NIPBL, NKX2-2, NLGN1, NLGN2, NLGN3, NLGN4X, NLGN4Y, NOVA2, NPAS2, NPFFR2, NR1D1, NR2F1, NR3C2, NR4A2, NRCAM, NRP2, NRXN1, NRXN2, NRXN3, NSD1, NSD2, NSMCE3, NTNG1, NTNG2, NTRK1, NTRK2, NTRK3, NUAK1, NUDCD2, NUP133, NUP155, NXF1, NXPH1, OCRL, OFD1, OPHN1, OR1C1, OR2M4, OR2T10, OR52M1, OTUD7A, OTX1, OXT, OXTR, P2RX5, P4HA2, PABPC1, PACS1, PACS2, PAFAH1B2, PAH, PAK1, PAK2, PAPOLG, PARD3B, PATJ, PAX5, PAX6, PBX1, PC, PCCA, PCCB, PCDH10, PCDH11X, PCDH15, PCDH19, PCDH9, PCDHA1, PCDHA10, PCDHA11, PCDHA12, PCDHA13, PCDHA2, PCDHA3, PCDHA4, PCDHA5, PCDHA6, PCDHA7, PCDHA8, PCDHA9, PCDHAC1, PCDHAC2, PCLO, PCM1, PDCD1, PDE1C, PDE3B, PDK2, PDZD8, PEBP4, PER1, PER2, PEX7, PHB1, PHF12, PHF14, PHF2, PHF21A, PHF3, PHF7, PHF8, PHIP, PHLPP1, PHRF1, PIK3CA, PIK3CG, PIK3R2, PITX1, PJA1, PLAUR, PLCB1, PLCD4, PLEKHA8, PLN, PLPPR4, PLXNA3, PLXNA4, PLXNB1, PNPLA7, POGZ, POLA2, POLR2A, POLR3A, POMGNT1, POMT1, PON1, POT1, POU3F3, PPFIA1, PPM1D, PPP1R1B, PPP1R9B, PPP2CA, PPP2R1B, PPP2R5D, PPP3CA, PPP5C, PREX1, PRICKLE1, PRICKLE2, PRKAR1B, PRKCA, PRKCB, PRKD1, PRKD2, PRKDC, PRKN, PRODH, PRPF39, PRPF8, PRR12, PRR14L, PRUNE2, PSD3, PSMD11, PSMD12, PSMD6, PTBP2, PTCHD1, PTDSS1, PTEN, PTGS2, PTK7, PTPN11, PTPN4, PTPRB, PTPRC, PTPRT, PXDN, PYHIN1, QRICH1, RAB11FIP5, RAB2A, RAB39B, RAB43, RAC1, RAD21, RAD21L1, RAI1, RALA, RALGAPB, RANBP17, RAPGEF4, RASSF5, RBBP5, RBFOX1, RBM27, REEP3, RELN, RERE, RFX3, RFX4, RFX7, RGS7, RHEB, RHOXF1, RIMS1, RIMS2, RIMS3, RIT2, RLIM, RNF135, RNF25, RNF38, ROBO2, RORA, RORB, RPH3A, RPL10, RPS6KA2, RPS6KA3, RSRC1, RUNX1T1, SAE1, SAMD11, SASH1, SATB1, SATB2, SBF1, SCAF1, SCAF4, SCFD2, SCGN, SCN1A, SCN2A, SCN4A, SCN8A, SCN9A, SCP2, SDC2, SEMA5A, SENP1, SERPINE1, SET, SETBP1, SETD1A, SETD1B, SETD2, SETD5, SETDB1, SETDB2, SEZ6L2, SF3B1, SGSH, SGSM3, SH3RF1, SH3RF3, SHANK1, SHANK2, SHANK3, SHOX, SIK1, SIN3A, SIN3B, SKI, SLC12A5, SLC1A1, SLC1A2, SLC22A15, SLC22A9, SLC23A1, SLC24A2, SLC25A12, SLC25A27, SLC25A39, SLC27A4, SLC29A4, SLC35B1, SLC35G1, SLC38A10, SLC45A1, SLC4A10, SLC6A1, SLC6A3, SLC6A4, SLC6A8, SLC7A3, SLC7A5, SLC7A7, SLC9A6, SLC9A9, SLCO1B3, SLFN5, SLITRK2, SLITRK5, SMAD4, SMARCA2, SMARCA4, SMARCC2, SMC1A, SMC3, SMG6, SMURF1, SNAP25, SNCAIP, SND1, SNTG2, SNX14, SNX5, SOD1, SON, SORCS3, SOS2, SOX5, SOX6, SPARCL1, SPAST, SPEN, SPP2, SPRY2, SPTBN1, SRCAP, SRGAP3, SRPRA, SRRM2, SRSF1, SRSF11, SSRP1, ST7, ST8SIA2, STAG1, STK39, STX1A, STXBP1, STXBP5, STYK1, SUPT16H, SYAP1, SYBU, SYCE1, SYN1, SYN2, SYNCRIP, SYNE1, SYNGAP1, SYNJ1, SYP, SYT1, SYT17, TAF1, TAF1C, TAF4, TAF6, TANC2, TAOK1, TAOK2, TBC1D23, TBC1D31, TBC1D5, TBCEL, TBCK, TBL1X, TBL1XR1, TBR1, TBX1, TBX22, TCEAL1, TCF20, TCF4, TCF7L2, TDO2, TECTA, TEK, TERB2, TERF2, TET2, TET3, TFB2M, TFE3, TGM1, THBS1, THRA, TLE3, TLK2, TM4SF19, TM4SF20, TM9SF4, TMEM134, TMEM39B, TMLHE, TNPO3, TNRC6B, TNRC6C, TNS2, TOP2B, TOP3B, TPO, TRAF7, TRAPPC2L, TRAPPC6B, TRAPPC9, TRIM23, TRIM32, TRIM33, TRIM8, TRIO, TRIP12, TRPC5, TRPC6, TRPM1, TRPM3, TRPM6, TRRAP, TSC1, TSC2, TSHZ1, TSHZ3, TSLIG3C, TSPAN17, TSPAN4, TSPAN7, TSPOAP1, TTI2, TTN, TUBGCP5, UBAP2L, UBE2H, UBE3A, UBE3C, UBN2, UBR1, UBR5, UIMC1, UNC13A, UNC5D, UNC79, UNC80, UPF2, UPF3B, USH2A, USP15, USP30, USP45, USP7, USP9X, USP9Y, VAMP2, VASH1, VDR, VEZF1, VIL1, VPS13B, VPS54, VSIG4, VWA7, WAC, WASF1, WDFY3, WDFY4, WDR26, WDR5, WNK3, WNT1, WWOX, WWP1, XPC, XPO1, XRCC6, YEATS2, YTHDC2, YWHAE, YWHAG, YWHAZ, YY1, ZBTB16, ZBTB18, ZBTB20, ZBTB21, ZBTB7A, ZC3H11A, ZC3H4, ZFYVE26, ZMIZ1, ZMYM2, ZMYM3, ZMYND11, ZMYND8, ZNF18, ZNF292, ZNF385B, ZNF462, ZNF517, ZNF548, ZNF559, ZNF626, ZNF711, ZNF713, ZNF774, ZNF804A, ZNF827, ZSWIM6, ZWILCH
Column: 13578_2024_1268_MOESM7_ESM.xlsx-ASD_associated_gene-gene-symbol

Genes (1142): ABAT, ABCA10, ABCA13, ABCA7, ABCE1, ABL2, ACE, ACHE, ACTB, ACTL6B, ACTN4, ACY1, ADCY3, ADCY5, ADGRL1, ADK, ADNP, ADORA2A, ADORA3, ADRB2, ADSL, ADSS2, AFF2, AGAP1, AGAP2, AGAP5, AGBL4, AGMO, AGO1, AGO2, AGO3, AGO4, AGTR2, AHDC1, AHI1, AHNAK, AKAP9, ALDH1A3, ALDH1L1, ALDH5A1, ALG6, AMPD1, AMT, ANK2, ANK3, ANKRD11, ANKRD17, ANKS1B, ANP32A, ANXA1, AP1S2, AP2M1, AP2S1, APBA2, APBB1, APH1A, ARF3, ARHGAP11B, ARHGAP32, ARHGAP5, ARHGEF10, ARHGEF2, ARHGEF9, ARID1B, ARID2, ARNT2, ARX, ASAP2, ASB14, ASH1L, ASMT, ASPM, ASTN2, ASXL3, ATP10A, ATP1A1, ATP1A3, ATP2B1, ATP2B2, ATP6V0A2, ATRX, AUTS2, AVPR1A, AVPR1B, AZGP1, BACE1, BAIAP2L1, BAZ2B, BBS4, BCAS1, BCKDK, BCL11A, BCORL1, BICDL1, BICRA, BIRC6, BRAF, BRCA2, BRD4, BRINP3, BRSK2, BRWD3, BST1, BTAF1, BTRC, C12orf57, C15orf62, C4B, CA6, CACNA1A, CACNA1B, CACNA1C, CACNA1D, CACNA1E, CACNA1F, CACNA1G, CACNA1H, CACNA1I, CACNA2D1, CACNA2D3, CACNB1, CACNB2, CACNG2, CADM1, CADM2, CADPS, CADPS2, CAMK2A, CAMK2B, CAMK4, CAMTA2, CAPN12, CAPRIN1, CARD11, CASK, CASKIN1, CASZ1, CAT, CBX1, CC2D1A, CCDC88C, CCDC91, CCIN, CCNG1, CCNK, CCSER1, CCT4, CD276, CD38, CD99L2, CDC42BPB, CDH10, CDH11, CDH13, CDH2, CDH22, CDH8, CDH9, CDK13, CDK16, CDK19, CDK5RAP2, CDK8, CDKL5, CDON, CECR2, CELF2, CELF4, CELF6, CEP135, CEP290, CEP41, CERT1, CGNL1, CHAMP1, CHD1, CHD2, CHD3, CHD7, CHD8, CHD9, CHKB, CHM, CHMP1A, CHRM3, CHRNA7, CHRNB3, CHST2, CIB2, CIC, CLASP1, CLCN4, CLIP2, CLN8, CLTCL1, CMIP, CMPK2, CNGB3, CNKSR2, CNOT1, CNOT3, CNR1, CNTN3, CNTN4, CNTN5, CNTN6, CNTNAP2, CNTNAP3, CNTNAP4, CNTNAP5, COL28A1, CORO1A, CPEB4, CPSF7, CPT2, CPZ, CREBBP, CSDE1, CSMD1, CSMD3, CSNK1E, CSNK1G1, CSNK2A1, CSNK2B, CTCF, CTNNA2, CTNNA3, CTNNB1, CTNND2, CTR9, CTTNBP2, CUL3, CUL7, CUX1, CUX2, CX3CR1, CYFIP1, CYLC2, CYP11B1, CYP27A1, DAGLA, DAPP1, DCC, DDC, DDHD2, DDX23, DDX3X, DDX53, DEAF1, DENR, DEPDC5, DGKI, DHCR7, DHX30, DHX9, DIP2A, DIP2C, DIPK2A, DISC1, DIXDC1, DLG1, DLG2, DLG4, DLGAP1, DLGAP2, DLGAP3, DLL1, DLX2, DLX3, DLX6, DMD, DMPK, DMWD, DMXL2, DNAH10, DNAH17, DNAH3, DNER, DNMT3A, DOCK1, DOCK4, DOCK8, DOLK, DPP10, DPP3, DPP4, DPP6, DPYD, DPYSL2, DPYSL3, DRD1, DRD2, DRD3, DSCAM, DST, DUSP15, DVL3, DYDC1, DYDC2, DYNC1H1, DYRK1A, EBF3, ECPAS, EEF1A2, EFR3A, EGR3, EHMT1, EIF3G, EIF4E, EIF4G1, ELAVL2, ELAVL3, ELOVL2, ELP2, ELP4, EMSY, EN2, ENPP1, EP300, EP400, EPC2, EPHA1, EPHB1, EPHB2, EPPK1, ERBIN, ERG, ERMN, ESR2, ESRRB, ETFB, EXOC3, EXOC5, EXOC6, EXOC6B, EXT1, FABP4, FABP5, FAM47A, FAN1, FAT1, FBN1, FBRSL1, FBXL13, FBXO11, FBXO33, FBXO40, FCRL6, FEZF2, FGA, FGF13, FGF14, FGFR1, FHIT, FLNA, FMR1, FOXG1, FOXP1, FOXP2, FRG1, FRK, FRMPD4, FXN, G3BP2, GABBR2, GABRA3, GABRA4, GABRB2, GABRB3, GABRG2, GABRG3, GALNT10, GALNT13, GALNT14, GALNT2, GALNT8, GAS2, GATM, GBE1, GDA, GFAP, GGNBP2, GIGYF1, GIGYF2, GLIS1, GLO1, GLRA2, GNAI1, GNAS, GNB1L, GNB2, GPC4, GPC5, GPC6, GPD2, GPHN, GPR37, GPR85, GPX1, GRB10, GRIA1, GRIA2, GRIA3, GRID1, GRID2, GRID2IP, GRIK2, GRIK3, GRIK4, GRIK5, GRIN1, GRIN2A, GRIN2B, GRIP1, GRK4, GRM5, GRM7, GSTM1, GTF2I, GUCY1A2, H1-4, H2BC11, H4C11, H4C3, H4C5, HACE1, HCFC1, HCN1, HDAC4, HDAC8, HDLBP, HECTD4, HECW2, HEPACAM, HERC1, HERC2, HIVEP2, HIVEP3, HLA-A, HLA-B, HLA-DPB1, HLA-DRB1, HLA-G, HMGN1, HNRNPD, HNRNPF, HNRNPH2, HNRNPK, HNRNPR, HNRNPU, HNRNPUL2, HOMER1, HOXA1, HRAS, HS3ST5, HSD11B1, HTR1B, HTR3A, HTR3C, HUWE1, HYDIN, ICA1, IGF1, IKZF1, IL1R2, IL1RAPL1, IL1RAPL2, ILF2, IMMP2L, INPP1, INTS1, INTS6, IQGAP3, IQSEC2, IRF2BPL, ITGA8, ITGB3, ITPR1, ITSN1, JARID2, JMJD1C, KANK1, KANSL1, KAT2B, KAT6A, KAT6B, KATNAL1, KATNAL2, KCNA2, KCNB1, KCNC1, KCNC2, KCND2, KCND3, KCNH5, KCNJ10, KCNJ15, KCNK7, KCNMA1, KCNQ2, KCNQ3, KCNS3, KCTD13, KDM1B, KDM2A, KDM2B, KDM3A, KDM3B, KDM4B, KDM4C, KDM5A, KDM5B, KDM5C, KDM6A, KDM6B, KHDRBS2, KIAA0232, KIAA1586, KIF13B, KIF14, KIF1A, KIF5C, KIRREL3, KIZ, KLF16, KLF7, KLHL20, KMT2A, KMT2C, KMT2E, KMT5B, KNG1, KPTN, KRR1, KRT26, LAMA1, LAMB1, LAS1L, LDB1, LDLR, LEMD3, LEO1, LEP, LHX2, LILRB2, LIN7B, LMTK3, LMX1B, LNPK, LRBA, LRFN2, LRFN5, LRP1, LRP2, LRRC1, LRRC4, LRRC4C, LZTR1, LZTS2, MACF1, MACROD2, MAGEL2, MAOA, MAOB, MAP1A, MAP1B, MAP4K1, MAP4K4, MAPK3, MAPK8IP1, MAPT, MARK1, MARK2, MAST3, MBD1, MBD3, MBD4, MBD5, MBD6, MBOAT7, MCM4, MCM6, MCPH1, MDGA2, MECP2, MED12L, MED13, MED13L, MED23, MEF2C, MEGF10, MEGF11, MEIS2, MEMO1, METTL26, MFRP, MIB1, MINK1, MKX, MLANA, MNT, MRTFB, MSANTD2, MSL2, MSL3, MSR1, MSRA, MSX2, MTF1, MTHFR, MTOR, MTSS2, MUC12, MUC4, MYCBP2, MYH10, MYH4, MYH9, MYLK, MYO16, MYO1E, MYO5A, MYO5C, MYO9B, MYOCD, MYT1L, NAA10, NAA15, NAALADL2, NACC1, NAV2, NAV3, NBEA, NCAPH2, NCKAP1, NCKAP5, NCOA1, NCOR1, NDUFA5, NEGR1, NEO1, NEXMIF, NF1, NFE2L3, NFIA, NFIB, NFIX, NINL, NIPA1, NIPA2, NIPBL, NKX2-2, NLGN1, NLGN2, NLGN3, NLGN4X, NLGN4Y, NOVA2, NPAS2, NPFFR2, NR1D1, NR2F1, NR3C2, NR4A2, NRCAM, NRP2, NRXN1, NRXN2, NRXN3, NSD1, NSD2, NSMCE3, NTNG1, NTNG2, NTRK1, NTRK2, NTRK3, NUAK1, NUDCD2, NUP133, NUP155, NXF1, NXPH1, OCRL, OFD1, OPHN1, OR1C1, OR2M4, OR2T10, OR52M1, OTUD7A, OTX1, OXT, OXTR, P2RX5, P4HA2, PABPC1, PACS1, PACS2, PAFAH1B2, PAH, PAK1, PAK2, PAPOLG, PARD3B, PATJ, PAX5, PAX6, PBX1, PC, PCCA, PCCB, PCDH10, PCDH11X, PCDH15, PCDH19, PCDH9, PCDHA1, PCDHA10, PCDHA11, PCDHA12, PCDHA13, PCDHA2, PCDHA3, PCDHA4, PCDHA5, PCDHA6, PCDHA7, PCDHA8, PCDHA9, PCDHAC1, PCDHAC2, PCLO, PCM1, PDCD1, PDE1C, PDE3B, PDK2, PDZD8, PEBP4, PER1, PER2, PEX7, PHB1, PHF12, PHF14, PHF2, PHF21A, PHF3, PHF7, PHF8, PHIP, PHLPP1, PHRF1, PIK3CA, PIK3CG, PIK3R2, PITX1, PJA1, PLAUR, PLCB1, PLCD4, PLEKHA8, PLN, PLPPR4, PLXNA3, PLXNA4, PLXNB1, PNPLA7, POGZ, POLA2, POLR2A, POLR3A, POMGNT1, POMT1, PON1, POT1, POU3F3, PPFIA1, PPM1D, PPP1R1B, PPP1R9B, PPP2CA, PPP2R1B, PPP2R5D, PPP3CA, PPP5C, PREX1, PRICKLE1, PRICKLE2, PRKAR1B, PRKCA, PRKCB, PRKD1, PRKD2, PRKDC, PRKN, PRODH, PRPF39, PRPF8, PRR12, PRR14L, PRUNE2, PSD3, PSMD11, PSMD12, PSMD6, PTBP2, PTCHD1, PTDSS1, PTEN, PTGS2, PTK7, PTPN11, PTPN4, PTPRB, PTPRC, PTPRT, PXDN, PYHIN1, QRICH1, RAB11FIP5, RAB2A, RAB39B, RAB43, RAC1, RAD21, RAD21L1, RAI1, RALA, RALGAPB, RANBP17, RAPGEF4, RASSF5, RBBP5, RBFOX1, RBM27, REEP3, RELN, RERE, RFX3, RFX4, RFX7, RGS7, RHEB, RHOXF1, RIMS1, RIMS2, RIMS3, RIT2, RLIM, RNF135, RNF25, RNF38, ROBO2, RORA, RORB, RPH3A, RPL10, RPS6KA2, RPS6KA3, RSRC1, RUNX1T1, SAE1, SAMD11, SASH1, SATB1, SATB2, SBF1, SCAF1, SCAF4, SCFD2, SCGN, SCN1A, SCN2A, SCN4A, SCN8A, SCN9A, SCP2, SDC2, SEMA5A, SENP1, SERPINE1, SET, SETBP1, SETD1A, SETD1B, SETD2, SETD5, SETDB1, SETDB2, SEZ6L2, SF3B1, SGSH, SGSM3, SH3RF1, SH3RF3, SHANK1, SHANK2, SHANK3, SHOX, SIK1, SIN3A, SIN3B, SKI, SLC12A5, SLC1A1, SLC1A2, SLC22A15, SLC22A9, SLC23A1, SLC24A2, SLC25A12, SLC25A27, SLC25A39, SLC27A4, SLC29A4, SLC35B1, SLC35G1, SLC38A10, SLC45A1, SLC4A10, SLC6A1, SLC6A3, SLC6A4, SLC6A8, SLC7A3, SLC7A5, SLC7A7, SLC9A6, SLC9A9, SLCO1B3, SLFN5, SLITRK2, SLITRK5, SMAD4, SMARCA2, SMARCA4, SMARCC2, SMC1A, SMC3, SMG6, SMURF1, SNAP25, SNCAIP, SND1, SNTG2, SNX14, SNX5, SOD1, SON, SORCS3, SOS2, SOX5, SOX6, SPARCL1, SPAST, SPEN, SPP2, SPRY2, SPTBN1, SRCAP, SRGAP3, SRPRA, SRRM2, SRSF1, SRSF11, SSRP1, ST7, ST8SIA2, STAG1, STK39, STX1A, STXBP1, STXBP5, STYK1, SUPT16H, SYAP1, SYBU, SYCE1, SYN1, SYN2, SYNCRIP, SYNE1, SYNGAP1, SYNJ1, SYP, SYT1, SYT17, TAF1, TAF1C, TAF4, TAF6, TANC2, TAOK1, TAOK2, TBC1D23, TBC1D31, TBC1D5, TBCEL, TBCK, TBL1X, TBL1XR1, TBR1, TBX1, TBX22, TCEAL1, TCF20, TCF4, TCF7L2, TDO2, TECTA, TEK, TERB2, TERF2, TET2, TET3, TFB2M, TFE3, TGM1, THBS1, THRA, TLE3, TLK2, TM4SF19, TM4SF20, TM9SF4, TMEM134, TMEM39B, TMLHE, TNPO3, TNRC6B, TNRC6C, TNS2, TOP2B, TOP3B, TPO, TRAF7, TRAPPC2L, TRAPPC6B, TRAPPC9, TRIM23, TRIM32, TRIM33, TRIM8, TRIO, TRIP12, TRPC5, TRPC6, TRPM1, TRPM3, TRPM6, TRRAP, TSC1, TSC2, TSHZ1, TSHZ3, TSLIG3C, TSPAN17, TSPAN4, TSPAN7, TSPOAP1, TTI2, TTN, TUBGCP5, UBAP2L, UBE2H, UBE3A, UBE3C, UBN2, UBR1, UBR5, UIMC1, UNC13A, UNC5D, UNC79, UNC80, UPF2, UPF3B, USH2A, USP15, USP30, USP45, USP7, USP9X, USP9Y, VAMP2, VASH1, VDR, VEZF1, VIL1, VPS13B, VPS54, VSIG4, VWA7, WAC, WASF1, WDFY3, WDFY4, WDR26, WDR5, WNK3, WNT1, WWOX, WWP1, XPC, XPO1, XRCC6, YEATS2, YTHDC2, YWHAE, YWHAG, YWHAZ, YY1, ZBTB16, ZBTB18, ZBTB20, ZBTB21, ZBTB7A, ZC3H11A, ZC3H4, ZFYVE26, ZMIZ1, ZMYM2, ZMYM3, ZMYND11, ZMYND8, ZNF18, ZNF292, ZNF385B, ZNF462, ZNF517, ZNF548, ZNF559, ZNF626, ZNF711, ZNF713, ZNF774, ZNF804A, ZNF827, ZSWIM6, ZWILCH
Column: 13578_2024_1268_MOESM7_ESM.xlsx-ASD_associated_gene-ensembl-id

Genes (222): ACKR1, ACSL6, ADRA1A, AFAP1L1, AHI1, AKT1, APOE, AR, ARHGEF11, ARNT, ARVCF, BCAN, BDNF, C3, C4B, CCKAR, CDC42SE2, CFB, CHAT, CHGA, CHGB, CHI3L1, CHL1, CHRFAM7A, CHRNA7, CHRNB2, CLDN5, CLINT1, CMYA5, CNR1, COMT, CPLX2, CPO, CRP, CSF2RA, CSF2RB, CXCR2, CYP1A2, DAO, DAOA, DBI, DDR1, DES, DGCR2, DGCR6, DISC1, DKK4, DPYSL2, DRD1, DRD2, DRD3, DRD4, DRD5, DTNBP1, EGF, EGR3, ENSA, ENTREP3, ERBB3, ERBB4, F12, FAS, FGF1, FN1, FOXP2, FXYD2, FXYD6, FZD3, GABBR1, GABRA1, GABRA6, GABRB2, GABRG2, GABRP, GAD1, GC, GCLM, GJA8, GNB1L, GRIA1, GRIA4, GRID1, GRIK3, GRIK4, GRIN1, GRIN2B, GRM3, GRM7, GSK3B, GSR, GSS, GSTM1, H2BC11, HINT1, HP, HR, HRH1, HTR1A, HTR2A, HTR3A, HTR4, HTR5A, IL10, IL12B, IL18, IL18R1, IL18RAP, IL1A, IL1B, IL1RN, IL3, IL4, INHA, INSIG2, IPO5, ITK, JARID2, KCNN3, KMO, KY, LARS1, LDLRAD4, LPL, LTA, LZTS1, MAGI1, MAGI2, MAGI3, MALL, MAOA, MAP2, MARCO, MCHR1, MDGA1, MED12, MED7, MEGF10, MICB, MLC1, MNDA, MTHFR, NES, NEUROG1, NOS1, NOS1AP, NOTCH2, NOTCH4, NPAS3, NPHP1, NPY, NQO2, NR4A2, NRG1, NRG2, NRGN, NTF3, NTNG1, NUMBL, OLIG2, OPCML, PAM, PCM1, PDE4B, PDLIM5, PGBD1, PICK1, PIK3C3, PIP4K2A, PLA2G4A, PLA2G6, PLXNA2, PPP2R2B, PPP3CC, PROC, PRODH, PRSS16, PTPRZ1, RANBP1, RAPGEF6, RELN, RETREG2, RGS4, RPGRIP1L, RPP21, RTN4, RTN4R, S100A1, S100A10, SCG2, SELENBP1, SHE, SLC18A1, SLC18A2, SLC1A2, SLC6A3, SLC6A4, SLIT3, SNAP29, SOX10, SRR, ST8SIA2, STX1A, SYN2, SYNGR1, SYT11, TAAR6, TBX1, TCF4, TH, TNF, TP53, TPH1, TRMT2A, TSNAX, TTL, TXNIP, UFD1, UHMK1, XBP1, YWHAH, ZDHHC8, ZNF804A
Column: 13578_2024_1268_MOESM7_ESM.xlsx-SZ_associated_gene-Symbol

Paper: PMC11212353 (part 4 of 6)
